Paper: PMC7335402
Source: Rummagene, which extracts columns of genes from supplementary tables. Genes are given as human symbols even where the study used another organism, and not in the table's order.

Column: BMRI2020-1587214.nxml--Unnamed_3
Caption: applied to induce and maintain general anesthesia, especially in pediatric patients. As shown in **Table 2**  Identification of direct protein targets of sevoflurane using DTomeTarget_SymbolGABRA1GLRA1GRIA1KCNA1ATP2C1ATP5DMT-ND1GABRA1/2/3/4/5/6∗GABRB1/2/3, GABRD, GABRE∗GABRG1/2/3, GABRP, GABRQ∗
Genes (7): ATP5F1D, KCNA1, MT-ND1, ATP2C1, GRIA1, GLRA1, GABRA1
